Paper: PMC4423839
Gene lists read by software from the paper's tables and supplementary files (Rummagene). Names were converted to human gene symbols, whatever the organism studied; row order is not kept.

Column: pone.0124780.s004.xlsx-Sheet1-Gene_symbol
Caption: differentially expressed in more than two GSE datasets and more than half cancer patients (**S2 Table**)  A list of 48 genes that were differentially expressed in more than half “human tumor VS. xenograft” pairs.The interacting drugs and drug-targets were obtained from DrugBank and “cancerresource” databases.(XLSX)  Click here for additional data file
Genes (47): S100A8 EVI2A HLA-DRA HLA-DPA1 FGL2 RGS1 JCHAIN GBP5 SRGN CCL2 SNAI2 CCL18 FCER1G RAB31 SPARC C16orf54 LDB2 TYROBP C1QB LY96 COL15A1 LUM C1QC GNG11 MPEG1 VCAM1 COL3A1 FNDC1 COL1A2 COL4A1 ESM1 GPR183 HLA-DPB1 CD52 C11orf96 ADGRL4 CD163 GIMAP7 EVI2B VCAN GIMAP4 SAMSN1 COL6A3 THBS2 MMP12 MNDA CD14
